Source: Rummagene, which extracts columns of genes from supplementary tables. Genes are given as human symbols even where the study used another organism, and not in the table's order.

Genes (50): ADAM29, ANKRD16, ATM, BABAM1, BRCA1, BRCA2, CASP8, CCDC88C, CCND1, CDCA7, CDH1, CDYL2, CHEK2, CHST9, DNAJC1, EBF1, ESR1, FGFR2, FOXQ1, FTO, HNF4G, MDM4, METAP1D, MRTFA, MSH2, MSH6, MUTYH, MYC, NBN, NRIP1, NTN4, OVOL1, PALB2, PDE4D, PEX14, PTEN, PTHLH, RAB3C, RAD51B, RAD51C, RALY, RANBP9, STK11, TCF7L2, TERT, TET2, TGFBR2, TP53, ZMIZ1, ZNF365
Column: v1.xml-Table_1-Gene

Paper: PMC4221442
